Paper: PMC7427331
Source: Rummagene, which extracts columns of genes from supplementary tables. Genes are given as human symbols even where the study used another organism, and not in the table's order.

Column: mmc1.docx-0-A_I
Caption: Supplementary material
Genes (13): ACKR2, C12orf57, C2, C3, C4A, C5, C6, C7, C9, DIO2, DIO3, MAB21L3, OCA2
